Gene lists read by software from the paper's tables and supplementary files (Rummagene). Names were converted to human gene symbols, whatever the organism studied; row order is not kept.

Genes (98): ANGPTL7 BTLA BTN1A1 BTN3A1 BTN3A3 CD160 CD226 CD244 CD27 CD274 CD276 CD28 CD40 CD47 CD48 CD70 CD80 CD84 CD86 CD96 CTLA4 EDA EDA2R EDAR FAS FASLG HHLA2 ICOS ICOSLG LAG3 LAIR1 LAIR2 LGALS9 LILRA2 LILRA5 LILRA6 LILRB1 LILRB2 LILRB3 LILRB4 LILRB5 LTA LTB LTBR LY9 NCR3 NCR3LG1 NECTIN1 NECTIN2 NECTIN3 NGFR PDCD1 PDCD1LG2 PVR PVRIG RELT SIRPA SIRPB1 SIRPG SLAMF1 SLAMF6 SLAMF7 TIGIT TMIGD2 TNF TNFRSF10A TNFRSF10B TNFRSF10C TNFRSF10D TNFRSF11A TNFRSF11B TNFRSF12A TNFRSF13B TNFRSF13C TNFRSF14 TNFRSF17 TNFRSF18 TNFRSF19 TNFRSF1A TNFRSF1B TNFRSF21 TNFRSF25 TNFRSF4 TNFRSF8 TNFRSF9 TNFSF10 TNFSF11 TNFSF12 TNFSF13 TNFSF13B TNFSF14 TNFSF15 TNFSF18 TNFSF4 TNFSF8 TNFSF9 VSIG8 VTCN1
Column: DataSheet_1.doc-3-Tests_of_Normality
Caption: the 36 selected AS events were all OS (overall survival)-related (p < 0.05) ( **Table S1**)  Click here for additional data file

Genes (33): ANGPTL7 BTLA BTN1A1 BTN3A1 BTN3A3 CD160 CD226 CD244 CD27 CD274 CD276 CD28 CD40 CD47 CD48 CD70 CD80 CD84 CD86 CD96 CTLA4 EDA EDA2R EDAR FAS FASLG HHLA2 ICOS ICOSLG LAG3 LAIR1 LAIR2 LGALS9
Column: DataSheet_1.doc-4-Symbol
Caption: the 36 selected AS events were all OS (overall survival)-related (p < 0.05) ( **Table S1**)  Click here for additional data file

Genes (33): LILRA2 LILRA5 LILRA6 LILRB1 LILRB2 LILRB3 LILRB4 LILRB5 LTA LTB LTBR LY9 NCR3 NCR3LG1 NECTIN1 NECTIN2 NECTIN3 NGFR PDCD1 PDCD1LG2 PVR PVRIG RELT SIRPA SIRPB1 SIRPG SLAMF1 SLAMF6 SLAMF7 TIGIT TMIGD2 TNF TNFRSF10A
Column: DataSheet_1.doc-4-Symbol_1
Caption: the 36 selected AS events were all OS (overall survival)-related (p < 0.05) ( **Table S1**)  Click here for additional data file

Genes (32): TNFRSF10B TNFRSF10C TNFRSF10D TNFRSF11A TNFRSF11B TNFRSF12A TNFRSF13B TNFRSF13C TNFRSF14 TNFRSF17 TNFRSF18 TNFRSF19 TNFRSF1A TNFRSF1B TNFRSF21 TNFRSF25 TNFRSF4 TNFRSF8 TNFRSF9 TNFSF10 TNFSF11 TNFSF12 TNFSF13 TNFSF13B TNFSF14 TNFSF15 TNFSF18 TNFSF4 TNFSF8 TNFSF9 VSIG8 VTCN1
Column: DataSheet_1.doc-4-Symbol_2
Caption: the 36 selected AS events were all OS (overall survival)-related (p < 0.05) ( **Table S1**)  Click here for additional data file

Paper: PMC8155679
